Gene lists read by software from the paper's tables and supplementary files (Rummagene). Names were converted to human gene symbols, whatever the organism studied; row order is not kept.

Genes (250): ABCA4 ABCC6 ABHD12 ACBD5 ADAM9 ADAMTS18 ADGRA3 ADGRV1 ADIPOR1 AGBL5 AHI1 AIPL1 ALMS1 ARL2BP ARL3 ARL6 ASRGL1 ATF6 ATXN7 BBIP1 BBS1 BBS10 BBS12 BBS2 BBS4 BBS5 BBS7 BBS9 BEST1 C1QTNF5 CA4 CABP4 CACNA1F CACNA2D4 CAPN5 CC2D2A CDH23 CDH3 CDHR1 CEP164 CEP250 CEP290 CERKL CFAP410 CFAP418 CFH CHM CIB2 CLN3 CLRN1 CNGA1 CNGA3 CNGB1 CNGB3 CNNM4 COL11A1 COL2A1 COL9A1 CRB1 CRX CSPP1 CTBP2 CTNNA1 CYP4V2 DHDDS DHX38 DMD DRAM2 DTHD1 EFEMP1 ELOVL4 EMC1 EXOSC2 EYS FAM161A FLVCR1 FSCN2 FZD4 GDF6 GNAT1 GNAT2 GNB3 GNPTG GPR179 GRK1 GRM6 GUCA1A GUCA1B GUCY2D HARS1 HGSNAT HK1 HMCN1 HMX1 IDH3B IFT140 IFT172 IFT27 IFT38 IMPDH1 IMPG1 IMPG2 INPP5E INVS IQCB1 ITM2B JAG1 KCNJ13 KCNV2 KIAA1549 KIF11 KIZ KLHL7 LAMA1 LCA5 LRAT LRIT3 LRP5 LZTFL1 MAK MAPKAPK3 MERTK MFN2 MFRP MFSD8 MKKS MKS1 MTRFR MTTP MVK MYO7A NBAS NDP NEK2 NEUROD1 NMNAT1 NPHP1 NPHP3 NPHP4 NR2E3 NR2F1 NRL NYX OAT OFD1 OPA1 OPA3 OPN1LW OPN1MW OPN1SW OTX2 PANK2 PAX2 PCARE PCDH15 PCYT1A PDE6A PDE6B PDE6C PDE6G PDE6H PDZD7 PEX1 PEX2 PEX7 PGK1 PHYH PITPNM3 PLA2G5 PLK4 PNPLA6 POC1B POMGNT1 PRCD PRDM13 PROM1 PRPF3 PRPF31 PRPF4 PRPF6 PRPF8 PRPH2 PRPS1 RAB28 RAX2 RB1 RBP3 RBP4 RCBTB1 RD3 RDH11 RDH12 RDH5 RGR RGS9 RGS9BP RHO RIMS1 RLBP1 ROM1 RP1 RP1L1 RP2 RP9 RPE65 RPGR RPGRIP1 RPGRIP1L RS1 RTN4IP1 SAG SDCCAG8 SEMA4A SLC24A1 SLC25A46 SLC7A14 SNRNP200 SPATA7 SPP2 TEAD1 TIMM8A TIMP3 TMEM126A TMEM216 TMEM237 TOPORS TREX1 TRIM32 TRNT1 TRPM1 TSPAN12 TTC8 TTLL5 TTPA TUB TUBGCP4 TUBGCP6 TULP1 UNC119 USH1C USH1G USH2A VCAN WDPCP WDR19 WFS1 WHRN ZNF408 ZNF423 ZNF513
Column: Table_2.XLSX-Human-Dockery_et_al_2017
Caption: mouse orthologs of a panel of 251 human IRD genes (Dockery et al., 2017; **Supplementary Table 2**)  Click here for additional data file

Genes (15): CA4 CFAP410 CFAP418 CYP4V2 DTHD1 EYS KIAA1549 MTRFR OPN1LW PCARE PRCD RAX2 ZNF408 ZNF423 ZNF513
Column: Table_2.XLSX-Not_in_mouse-Unnamed_1
Caption: mouse orthologs of a panel of 251 human IRD genes (Dockery et al., 2017; **Supplementary Table 2**)  Click here for additional data file

Paper: PMC7325604
